Paper: PMC11733014 (part 1 of 3)
Gene lists read by software from the paper's tables and supplementary files (Rummagene). Names were converted to human gene symbols, whatever the organism studied; row order is not kept.

Column: 41433_2024_Article_3395.nxml-Table_1-Ion_channels
Genes (19): AQP9, GABRA4, GABRE, GJA10, GJC1, GJD2, GRIK3, HTR3C, KCNA3, KCNB2, KCND2, KCNJ5, KCNK2, MCOLN2, RYR2, SCN1A, SCN2A, TRPA1, TRPV2

Column: 41433_2024_3395_MOESM3_ESM.xlsx-Down_regulated-ensembl_gene_id
Genes (2138): A2M, ABCB1, ABCC1, ABCC3, ABCC4, ABCC8, ABCC9, ABCG2, ABI3, ABL2, ACAN, ACE, ACHE, ACKR1, ACKR3, ACKR4, ACOD1, ACP5, ACSL4, ACSL5, ACTA2, ACTBL2, ACTG2, ACTN1, ACTN2, ACVR1C, ACVRL1, ADA, ADA2, ADAM12, ADAM19, ADAM23, ADAM28, ADAMDEC1, ADAMTS1, ADAMTS12, ADAMTS15, ADAMTS2, ADAMTS20, ADAMTS3, ADAMTS4, ADAMTS5, ADAMTS6, ADAMTS7, ADAMTSL1, ADAP2, ADCY3, ADCY7, ADCYAP1, ADGRA2, ADGRB3, ADGRD1, ADGRE1, ADGRE2, ADGRE5, ADGRF5, ADGRG3, ADGRG5, ADGRL3, ADGRL4, ADH1B, ADM, ADM2, ADORA1, ADORA3, ADRA1B, ADRA2A, ADRA2B, AEN, AFF2, AFP, AGAP2, AGTR1, AGTR2, AHRR, AIF1, AIM2, AKAP12, AKR1B10, AKR1B15, AKR1C1, AKT3, ALDH2, ALDH3B2, ALOX5, ALOX5AP, ALOXE3, ALPK2, ALX1, AMTN, ANG, ANGPT1, ANGPTL4, ANKRD1, ANKRD29, ANKRD33B, ANKRD35, ANKRD36C, ANKRD37, ANKRD44, ANKRD65, ANO6, ANTXR2, ANTXRL, ANXA1, ANXA3, ANXA5, ANXA6, AOAH, AOX1, APBA2, APBB1, APBB2, APLNR, APLP1, APOBEC3A, APOBEC3B, APOBR, APOC1, APOE, APOL1, APOL2, APOL3, APOL4, APOL6, AQP9, AR, ARC, AREG, ARHGAP15, ARHGAP20, ARHGAP25, ARHGAP26, ARHGAP31, ARHGAP4, ARHGAP9, ARHGEF40, ARID3B, ARL14, ARMCX3, ARMCX6, ARMH4, ARRDC5, ARSB, ARSI, ARSJ, ASGR1, ASGR2, ASIC2, ASPN, ASTL, ATF3, ATP10A, ATP10B, ATP1A2, ATP1A4, ATP1B2, ATP2A3, ATP6V0A4, ATP8B2, ATP8B4, AVPR1A, AVPR1B, AVPR2, AZU1, B2M, B3GALT1, B3GNT5, B3GNT6, BAALC, BACH1, BACH2, BARX1, BATF, BATF2, BATF3, BBC3, BCAT1, BCHE, BCL11B, BCL2, BCL2A1, BCL2L14, BEGAIN, BEST3, BEX1, BHLHE22, BICC1, BIN2, BLK, BMAL2, BMP2, BMPR1B, BNIP5, BRINP1, BRSK1, BST2, BTBD19, BTG2, BTK, BTLA, BTN2A2, C11orf91, C11orf96, C16orf54, C17orf107, C1QA, C1QB, C1QC, C1QL1, C1QTNF1, C1R, C1S, C1orf74, C2, C2CD4A, C2CD4B, C2CD4C, C3, C3AR1, C3orf70, C3orf80, C4B, C5AR1, C5AR2, C5orf46, C5orf58, C6orf141, C8orf88, CA9, CACNA1C, CACNA1G, CACNA2D1, CACNA2D4, CACNB4, CADM3, CALB2, CALCRL, CALD1, CALHM5, CALHM6, CALY, CAMK1G, CAMK2A, CAPN13, CAPN14, CAPN6, CARMIL2, CASKIN1, CASP14, CASP5, CASS4, CAVIN4, CBLN2, CCDC136, CCDC170, CCDC184, CCDC200, CCDC60, CCDC68, CCDC69, CCDC71L, CCDC74B, CCDC80, CCDC88A, CCDC88C, CCIN, CCK, CCKAR, CCL13, CCL18, CCL19, CCL2, CCL20, CCL21, CCL22, CCL24, CCL26, CCL3, CCL3L3, CCL4, CCL4L2, CCL5, CCL7, CCL8, CCN1, CCN2, CCN3, CCN4, CCN5, CCNA1, CCND2, CCNJL, CCR1, CCR2, CCR4, CCR5, CCR7, CCRL2, CCSER1, CD14, CD163, CD163L1, CD180, CD1A, CD1C, CD1D, CD1E, CD2, CD200, CD207, CD209, CD226, CD244, CD247, CD248, CD274, CD28, CD300A, CD300C, CD300E, CD300LB, CD300LF, CD33, CD37, CD38, CD3D, CD3G, CD4, CD40, CD40LG, CD48, CD52, CD53, CD6, CD69, CD7, CD70, CD74, CD79A, CD79B, CD80, CD83, CD84, CD86, CD8A, CD8B, CD93, CD96, CDA, CDC42EP5, CDH11, CDH19, CDH6, CDHR5, CDK14, CDK15, CDK6, CDKN1A, CDKN2A, CDX1, CDYL2, CEACAM1, CEACAM21, CEACAM3, CEACAM4, CEACAM5, CEACAM6, CEACAM7, CEBPB, CEBPD, CEBPE, CECR2, CEP112, CEP295NL, CETP, CFAP65, CFB, CGAS, CH25H, CHAC1, CHCHD10, CHI3L1, CHIT1, CHPT1, CHRFAM7A, CHRM3, CHRNA3, CHRNA6, CHST13, CHST8, CIB2, CIITA, CILP2, CIMAP1B, CIMAP1C, CITED2, CKB, CLCF1, CLDN4, CLDN5, CLDN6, CLEC10A, CLEC12A, CLEC14A, CLEC1B, CLEC2A, CLEC4A, CLEC4D, CLEC4E, CLEC5A, CLEC6A, CLIC2, CLIC4, CLIC5, CLIC6, CLNK, CLSTN2, CMKLR1, CMKLR2, CMPK2, CMTM2, CMTM3, CNFN, CNN1, CNN3, COL10A1, COL11A1, COL12A1, COL14A1, COL15A1, COL1A1, COL1A2, COL22A1, COL24A1, COL26A1, COL27A1, COL3A1, COL4A1, COL4A2, COL5A1, COL5A2, COL6A3, COL8A1, COMP, CORO1A, COTL1, COX6B2, COXFA4L3, CP, CPA3, CPA4, CPA6, CPE, CPED1, CPNE5, CPNE7, CPXM1, CPZ, CR1, CRABP1, CRACR2A, CRCT1, CREB5, CRISPLD1, CRISPLD2, CRLF2, CRNN, CROCC2, CRTAM, CRYGN, CSDC2, CSF1, CSF1R, CSF2, CSF2RA, CSF2RB, CSF3, CSF3R, CSPG4, CSRNP1, CST1, CST7, CT83, CTHRC1, CTLA4, CTRB2, CTSE, CTSG, CTSK, CTSS, CTSW, CTSZ, CUX2, CWH43, CX3CL1, CX3CR1, CXCL1, CXCL10, CXCL11, CXCL12, CXCL13, CXCL2, CXCL3, CXCL5, CXCL6, CXCL8, CXCL9, CXCR1, CXCR2, CXCR3, CXCR4, CYBB, CYP1A1, CYP1A2, CYP24A1, CYP27A1, CYP27B1, CYP2S1, CYSLTR1, CYSLTR2, CYTH4, CYTIP, DAAM2, DAB2, DACH2, DACT1, DACT3, DBN1, DCHS1, DCSTAMP, DCT, DDI1, DDIT4, DDIT4L, DDO, DDR2, DDX60, DDX60L, DEFB4A, DENND5A, DEPP1, DERL3, DGKI, DHDH, DHRS2, DIO3, DIPK2B, DIRAS1, DIRAS3, DISC1, DKK1, DLC1, DLK1, DLL4, DLX2, DMKN, DNAH5, DNAI3, DOCK10, DOCK11, DOCK2, DOCK4, DOK1, DOK2, DOK6, DPEP2, DPP4, DPT, DPYD, DPYSL3, DPYSL4, DRAM1, DRAXIN, DRC11, DRC11L, DRD4, DRD5, DSEL, DSG3, DSG4, DTHD1, DTNA, DTX4, DUOXA2, DUSP1, DUSP10, DUSP2, DUSP4, DUSP5, DUSP6, DUSP8, DYNAP, DYNLT4, DYRK3, DZIP1, DZIP1L, E2F3, EBF1, EBF4, EBI3, ECSCR, EDN1, EDN2, EEPD1, EFEMP2, EFNB2, EGLN3, EGR1, EGR2, EGR3, EHD3, ELFN1, ELK3, ELMO1, ELN, ELOVL2, ELOVL5, ELOVL7, EMILIN1, EML1, EMP3, ENKUR, ENOX1, ENPP4, ENTHD1, ENTREP2, EOMES, EPB41L2, EPB41L3, EPHA3, EPHX3, EPHX4, EPOP, EPS8, EPSTI1, EPYC, EREG, ERMN, ESAM, ESM1, ESR1, ETS1, ETS2, ETV7, EVI2B, EYA2, F2RL1, F2RL2, F3, F5, FABP4, FAM107A, FAM110D, FAM124A, FAM124B, FAM162B, FAM167A, FAM180A, FAM20A, FAM216B, FAM222A, FAM241A, FAM25A, FAM78A, FAM89A, FAP, FASLG, FAT4, FBN1, FBN2, FBXO17, FBXO39, FCAR, FCER1A, FCER1G, FCGR1A, FCGR2A, FCGR2B, FCGR3A, FCGR3B, FCMR, FCN1, FCRL3, FCRL5, FCRLA, FDCSP, FER1L6, FERMT2, FERMT3, FFAR2, FGD2, FGD3, FGD5, FGD6, FGF11, FGF14, FGFBP1, FGL2, FGR, FHAD1, FHL2, FIGN, FIGNL2, FKBP10, FLI1, FLNA, FLNC, FLT1, FLT3, FLT4, FLVCR2, FMN2, FMNL1, FMNL2, FMNL3, FMO1, FMO2, FMO3, FN1, FNDC1, FNDC4, FOLR2, FOSB, FOSL1, FOXA1, FOXC2, FOXD1, FOXE1, FOXF1, FOXF2, FOXJ1, FOXL1, FOXN2, FOXQ1, FPR1, FPR2, FPR3, FRAS1, FRZB, FSCN1, FSD1L, FST, FSTL1, FSTL3, FTL, FUOM, FUT2, FUT6, FUT7, FXYD5, FYB1, FYN, FZD2, FZD9, G0S2, GAB2, GAB3, GABRA2, GABRE, GABRP, GABRQ, GADD45B, GAL, GALNT1, GALNT14, GALNT15, GALNT6, GAPT, GAREM2, GARIN5B, GAS7, GAST, GATA2, GATA3, GATA6, GBP1, GBP2, GBP4, GBP5, GBP6, GCH1, GCNT2, GDF15, GDF5, GDPD5, GEM, GFI1, GFPT2, GFRA1, GFRA2, GGT5, GGTA1, GIMAP1, GIMAP2, GIMAP4, GIMAP5, GIMAP6, GIMAP7, GIMAP8, GJA4, GJA5, GJC1, GK, GLA, GLI1, GLIPR1, GLIPR2, GLIS3, GMFG, GNB4, GNG2, GNG4, GNGT2, GNLY, GPC3, GPHB5, GPNMB, GPR132, GPR141, GPR15, GPR150, GPR15LG, GPR160, GPR161, GPR174, GPR176, GPR183, GPR25, GPR3, GPR34, GPR45, GPR65, GPR78, GPR82, GPR84, GPR88, GPRC5A, GPRIN3, GPSM3, GPX3, GRAMD1A, GREM1, GRIA1, GRIA3, GRIK1, GRK3, GRM5, GRM8, GSC, GSDMA, GUCY1A1, GUCY1B1, GUCY2F, GXYLT2, GYPC, GZMA, GZMB, GZMH, GZMK, GZMM, H1-10, H1-6, H2AC15, H2AC17, H2AC18, H2AC19, H2BC12, H2BC15, H3C14, H4C9, HABP2, HACD1, HAMP, HAP1, HAPLN1, HAPLN3, HAS1, HAS2, HAS3, HAVCR1, HAVCR2, HBA1, HBA2, HBB, HBEGF, HBQ1, HCK, HCLS1, HCN2, HCST, HDAC9, HDC, HECW2, HERC5, HERC6, HEY2, HGFAC, HHEX, HHIPL1, HIC1, HK3, HLA-A, HLA-B, HLA-DMA, HLA-DMB, HLA-DOA, HLA-DPA1, HLA-DPB1, HLA-DQA1, HLA-DQA2, HLA-DQB1, HLA-DQB2, HLA-DRA, HLA-DRB1, HLA-DRB5, HLA-F, HLA-G, HLX, HMCN1, HMGA2, HMOX1, HNMT, HOXA1, HOXB13, HOXB4, HOXB7, HOXC4, HOXD4, HOXD8, HOXD9, HPGDS, HRH2, HRNR, HS3ST1, HS3ST2, HS3ST3A1, HSD17B11, HSD17B14, HSH2D, HSPA12B, HSPA5, HSPA6, HSPB3, HSPB8, HSPG2, HTR1B, HTR7, HTRA3, HTRA4, HVCN1, ICAM1, ICAM3, ICAM5, ICOS, ID2, IDO1, IER3, IFFO2, IFI27, IFI30, IFI44, IFI44L, IFI6, IFIH1, IFIT1, IFIT2, IFIT3, IFITM1, IFITM3, IFNE, IFNG, IGDCC4, IGF1, IGF2BP1, IGFBP3, IGFBP4, IGFBP5, IGFL2, IGFL4, IGSF21, IGSF6, IKZF1, IKZF3, IL10, IL10RA, IL11, IL12RB1, IL12RB2, IL13RA2, IL15, IL15RA, IL16, IL17C, IL17REL, IL18RAP, IL19, IL1A, IL1B, IL1R1, IL1RAPL2, IL21R, IL27RA, IL2RA, IL2RB, IL2RG, IL32, IL33, IL33R, IL34, IL36G, IL4I1, IL4R, IL6, IL7, IL7R, IL9R, INHBA, INSL6, INSYN2B, IP6K3, IQCJ-SCHIP1, IQGAP2, IRAG2, IRAK3, IRF1, IRF2BP2, IRF4, IRF8, IRS1, IRX4, IRX5, IRX6, ISG15, ISG20, ISM1, ISYNA1, ITGA1, ITGA11, ITGA4, ITGA5, ITGA8, ITGAD, ITGAL, ITGAM, ITGAX, ITGB2, ITGB3, ITGB6, ITIH5, ITK, ITM2A, ITM2C, ITPKA, ITPKC, ITPRIPL1, IVL, JAK3, JAKMIP1, JAKMIP2, JAML, JCAD, JCHAIN, JHY, JPH2, JSRP1, JUN, JUNB, JUND, KANK3, KANK4, KCNA3, KCND2, KCND3, KCNE1, KCNE3, KCNE4, KCNE5, KCNJ12, KCNJ15, KCNJ3, KCNJ5, KCNJ6, KCNJ8, KCNK10, KCNK13, KCNK2, KCNK7, KCNQ3, KCNQ5, KCNS2, KCNT2, KCTD12, KCTD14, KHDRBS3, KIAA1549L, KIF17, KIF1A, KIF21B, KIF5C, KIR3DL2, KIRREL1, KIRREL2, KISS1, KISS1R, KL, KLF12, KLF17, KLF2, KLF6, KLHDC7B, KLHL4, KLHL6, KLK12, KLK6, KLK7, KLRB1, KLRC1, KLRC2, KLRC3, KLRC4, KPNA7, KRT1, KRT14, KRT15, KRT16, KRT17, KRT23, KRT6A, KRT6B, KRT6C, KRT7, KRT75, KRT81, KRTAP17-1, KRTDAP, KYNU, L1CAM, LAG3, LAIR1, LAIR2, LAMA1, LAMA2, LAMA4, LAMC2, LAMC3, LAMP3, LAMP5, LAPTM5, LAT2, LAX1, LAYN, LBH, LCK, LCN2, LCP1, LCP2, LDLR, LDLRAD4, LEP, LGALS1, LGI2, LGR5, LGR6, LHFPL2, LIF, LIFR, LILRA1, LILRA2, LILRA5, LILRA6, LILRB1, LILRB2, LILRB3, LILRB4, LILRB5, LIMCH1, LIMD2, LIN7A, LINC02798, LINGO3, LIPK, LIX1L, LKAAEAR1, LMCD1, LMO2, LOC102723475, LOC124904411, LOC128125822, LOX, LOXL1, LOXL2, LPAR4, LPCAT2, LPIN2, LPL, LRCH2, LRG1, LRMDA, LRP1B, LRP2, LRRC15, LRRC17, LRRC25, LRRC32, LRRC38, LRRC4, LRRC55, LRRK2, LSAMP, LST1, LTB, LTBP2, LURAP1L, LUZP2, LVRN, LY6D, LY86, LY9, LY96, LYL1, LYN, LYVE1, LYZ, LZTS1, MAFF, MAGEL2, MAP1A, MAP1B, MAP1LC3C, MAP3K8, MAP7D1, MAPK8IP1, MARCHF4, MARCKSL1, MARCO, MATK, MATN3, MCOLN2, MCOLN3, MDK, MECOM, MEDAG, MEF2C, MEFV, MEI1, MELTF, MEOX1, MESP1, MEST, MEX3B, MFAP2, MFAP5, MFHAS1, MGLL, MICB, MID1, MIF, MILR1, MINAR1, MITF, MLF1, MMD, MMP1, MMP10, MMP11, MMP12, MMP13, MMP16, MMP17, MMP19, MMP23B, MMP3, MMP7, MMP9, MMRN1, MNDA, MOV10L1, MPDZ, MPEG1, MRAS, MRC1, MROH9, MRPS24, MS4A14, MS4A2, MS4A4A, MS4A4E, MS4A6A, MS4A7, MSC, MSN, MSR1, MSX1, MUC1, MUC13, MUC4, MUC5AC, MX1, MX2, MXD1, MYADM, MYC, MYCT1, MYL9, MYO1F, MYO1G, MYOM3, MYT1, NABP1, NAIP, NALF1, NCALD, NCF1, NCF2, NCF4, NCKAP1L, NCOA7, NCR1, NDRG1, NEB, NECTIN3, NEFM, NEK6, NELL1, NETO2, NEURL3, NFAM1, NFATC1, NFIL3, NFKBIA, NFKBIE, NGF, NHSL2, NID1, NID2, NIPAL4, NKG7, NLRC3, NLRC5, NLRP12, NLRP3, NLRP6, NMB, NME8, NNMT, NOD2, NOG, NOS1, NOS2, NOTUM, NOVA2, NOX4, NPAS3, NPNT, NPPB, NPR1, NPR3, NPTX1, NR1D1, NR2F1, NR4A1, NR4A3, NR5A2, NRCAM, NRIP3, NRP1, NRROS, NRSN1, NRTN, NTM, NTNG2, NTS, NUAK1, NUDT10, NUDT11, NUGGC, NUMBL, NUPR1, NWD2, OAF, OAS2, OASL, ODAPH, OGN, OLFM3, OLR1, ONECUT2, ONECUT3, OPRL1, OR2AT4, OR2I1, OR2M4, ORAI2, OSCAR, OSM, OSMR, OSR1, OSR2, OTULINL, OVOL1, OXTR, P2RX1, P2RY10, P2RY13, P2RY6, P2RY8, P3H2, PADI2, PAK3, PALD1, PALLD, PALM2AKAP2, PARP14, PARP15, PARP9, PARVB, PARVG, PAX3, PAX9, PCDH10, PCDH17, PCDH20, PCDH9, PCDHGC3, PCSK2, PDCD1, PDCD1LG2, PDE11A, PDE1B, PDE2A, PDE3A, PDE3B, PDE4A, PDE4B, PDGFC, PDGFRA, PDGFRB, PDIA2, PDK4, PDLIM3, PDLIM4, PDPN, PDZK1IP1, PDZRN4, PEAK3, PECAM1, PEG10, PENK, PGF, PGM5, PHF24, PHLDA1, PHLDA2, PHOSPHO1, PIEZO2, PIGR, PIK3AP1, PIK3CG, PIK3R5, PIK3R6, PILRA, PIM1, PIM2, PITX1, PITX3, PKIA, PKP2, PLA2G1B, PLA2G2A, PLA2G3, PLA2G4E, PLA2G7, PLAGL1, PLAU, PLAUR, PLCB2, PLCL2, PLD4, PLEK, PLEKHA4, PLEKHG2, PLEKHG4B, PLEKHG7, PLEKHH2, PLEKHO1, PLEKHO2, PLEKHS1, PLIN2, PLK3, PLOD2, PLP1, PLPPR3, PLPPR4, PLSCR1, PLTP, PLVAP, PLXDC1, PLXNC1, PLXND1, PMAIP1, PMEL, PMEPA1, PML, PMP22, PNLIPRP3, PNMA2, PODN, PON3, POSTN, POTEJ, POU2F2, PPARG, PPP1R15A, PPP1R16B, PPP1R1A, PPP1R3B, PPP2R2B, PPP4R4, PRAP1, PRDM1, PRDM6, PREX1, PRF1, PRICKLE1, PRICKLE2, PRKACB, PRKCG, PRKCQ, PRLR, PRMT8, PROCR, PROX1, PRR16, PRR35, PRR5L, PRR9, PRRG1, PRRX2, PRSS12, PRSS23, PRSS3, PRXL2C, PSG1, PSG11, PSG4, PSG5, PSG7, PSG9, PSMB9, PSTPIP1, PTCHD4, PTGER1, PTGER2, PTGER3, PTGER4, PTGIS, PTGS1, PTGS2, PTH2R, PTHLH, PTN, PTP4A1, PTPN22, PTPN7, PTPRB, PTPRC, PTPRG, PTPRN, PTPRZ1, PTTG2, PTX3, PWWP3B, PXDN, PYCR1, PYGO1, PYHIN1, QPCT, RAB20, RAB31, RAB32, RAB33A, RAB39A, RAB3B, RAB42, RAB9B, RAC2, RADX, RAI14, RAMP1, RAMP2, RAMP3, RAP2B, RARRES2, RASAL3, RASD1, RASGRF2, RASGRP1, RASGRP3, RASL10B, RASL11B, RASL12, RASSF10, RASSF2, RBM24, RBMS3, RBP7, RCN3, RCSD1, RELB, RELT, RENBP, RFLNB, RFTN1, RFX8, RGCC, RGL1, RGS1, RGS18, RGS22, RGS4, RHBDL3, RHCG, RHEX, RHOBTB1, RHOH, RIGI, RIMS3, RIPK2, RNASE1, RNASE2, RNASE6, RNASE7, RND1, RNF122, RNF217, RNF222, ROBO4, ROR1, ROR2, ROS1, RP1, RPTN, RRAD, RRAGD, RSAD2, RSPO1, RSPO3, RTKN2, RTL1, RTL5, RTN1, RTN4RL2, RTP4, RUBCNL, RUFY4, RUNX1, RUNX2, RUNX3, RUSC2, RXFP3, RXFP4, S100A12, S100A16, S100A2, S100A7, S100A7A, S100A8, S100A9, S100B, S100P, S1PR2, S1PR4, SAA1, SAA2, SAA4, SACS, SALL1, SALL4, SAMD4A, SAMD5, SAMD9, SAMD9L, SAMHD1, SAMSN1, SASH3, SBSN, SCARF1, SCARF2, SCG2, SCG5, SCHIP1, SCIMP, SCML4, SCN1B, SCN8A, SCN9A, SCO2, SCT, SCUBE1, SDC3, SDK1, SDK2, SDS, SECTM1, SELE, SELENOM, SELL, SELP, SELPLG, SEMA3C, SEMA3D, SEMA3G, SEMA6B, SEMA7A, SEPTIN11, SEPTIN6, SERPINA1, SERPINA10, SERPINB10, SERPINB13, SERPINB2, SERPINB7, SERPINB9, SERPINE1, SERPINE2, SERTAD1, SESTD1, SEZ6L2, SFN, SFRP4, SGCD, SGCG, SGIP1, SH2B3, SH2D1A, SH2D2A, SH2D5, SH3BP5, SH3KBP1, SH3RF3, SHC2, SHE, SHISA2, SHISA8, SHISAL1, SHOX2, SHROOM3, SHROOM4, SIDT1, SIGLEC1, SIGLEC10, SIGLEC11, SIGLEC12, SIGLEC14, SIGLEC6, SIGLEC7, SIGLEC8, SIGLEC9, SIRPB1, SIRPB2, SIRPD, SIRPG, SIT1, SIX1, SIX4, SKAP1, SLA, SLA2, SLAMF1, SLAMF6, SLAMF7, SLAMF8, SLAMF9, SLC10A6, SLC11A1, SLC15A1, SLC15A3, SLC16A1, SLC16A9, SLC17A9, SLC18A2, SLC19A3, SLC1A3, SLC20A1, SLC22A3, SLC22A8, SLC24A2, SLC24A4, SLC24A5, SLC25A25, SLC27A6, SLC28A3, SLC29A1, SLC2A10, SLC2A14, SLC2A3, SLC2A6, SLC34A2, SLC38A5, SLC39A8, SLC40A1, SLC41A2, SLC43A1, SLC43A2, SLC43A3, SLC44A4, SLC45A2, SLC46A2, SLC4A1, SLC4A10, SLC4A8, SLC5A1, SLC6A12, SLC6A14, SLC7A7, SLC8A1, SLC9B2, SLCO2B1, SLCO5A1, SLFN11, SLFN12L, SLPI, SLURP2, SMAD7, SMCO2, SMCO4, SMIM3, SMIM33, SMO, SMOC1, SMOC2, SMOX, SMTN, SMTNL1, SNAI1, SNAP25, SNAP91, SNCA, SNCAIP, SNTB1, SNTG1, SNTG2, SNX10, SNX20, SOAT1, SOCS1, SOCS3, SOWAHD, SOX11, SOX18, SOX5, SOX8, SOX9, SP140, SP6, SPDEF, SPI1, SPIB, SPINK1, SPINK4, SPINK6, SPN, SPOCD1, SPOCK2, SPON1, SPP1, SPRED3, SPRR1A, SPRR1B, SPRR2A, SPRR2B, SPRR2D, SPRR2E, SPRR2F, SPRR3, SPSB1, SRGN, SRPX, SRPX2, SSTR3, ST18, ST3GAL5, ST6GAL2, ST8SIA1, ST8SIA4, ST8SIA6, STAB1, STARD9, STAT1, STAT4, STC1, STC2, STEAP1, STEAP2, STING1, STX11, STX1A, STX2, STXBP6, SUCNR1, SULF1, SULT4A1, SUSD3, SV2A, SVEP1, SYDE1, SYNDIG1, SYNE3, SYNPO, SYNPO2, SYT11, SYT14, SYT6, SYTL5, TAGAP, TAGLN, TAGLN3, TAMALIN, TAP1, TASL, TBX15, TBX18, TBX21, TBX3, TBXA2R, TBXAS1, TCEAL7, TCF4, TCIM, TDO2, TEK, TENM2, TENM3, TENT5B, TESC, TESPA1, TEX11, TFCP2L1, TFEC, TFPI, TFPI2, TGFB1, TGFB3, TGM1, TGM6, THBS1, THBS2, THEMIS, THEMIS2, THSD4, THSD7A, THY1, TICAM1, TIE1, TIFAB, TIGIT, TIMP1, TIPARP, TIPE2, TLL1, TLR2, TLR4, TLR7, TLR8, TM6SF2, TMCC3, TMDD1, TMEFF1, TMEM106A, TMEM119, TMEM121, TMEM132A, TMEM150B, TMEM156, TMEM158, TMEM163, TMEM171, TMEM176A, TMEM176B, TMEM26, TMEM265, TMEM47, TMEM52B, TMEM71, TMEM92, TMEM98, TMIGD3, TMPRSS11A, TMPRSS11B, TMPRSS11E, TMPRSS2, TMSB15A, TNC, TNF, TNFAIP3, TNFAIP6, TNFAIP8, TNFRSF10C, TNFRSF12A, TNFRSF18, TNFRSF19, TNFRSF1B, TNFRSF21, TNFRSF4, TNFRSF8, TNFRSF9, TNFSF13B, TNFSF14, TNFSF18, TNFSF4, TNFSF8, TNFSF9, TNIK, TNIP3, TNNC1, TNP1, TNS1, TOB1, TOX, TOX3, TP53BP2, TPM2, TPPP, TPPP3, TPSAB1, TPSB2, TPSD1, TPTEP2-CSNK1E, TRABD2A, TRAF3IP3, TRANK1, TRAT1, TREM1, TREM2, TREML2, TREML4, TRIB1, TRIO, TRPA1, TRPC3, TRPC6, TRPM1, TRPM2, TRPV2, TSC22D2, TSHZ2, TSHZ3, TSLP, TSPAN2, TSPYL2, TTC39A, TTC7B, TTLL7, TTYH2, TUBA1A, TUBB2A, TUBB2B, TUBB3, TUBB4A, TULP2, TXLNB, TXNDC5, TYMP, TYR, TYROBP, TYRP1, UAP1L1, UBASH3A, UBASH3B, UBE2L6, UCHL1, ULBP1, UNC5A, UNC5C, UNC5D, UPP1, USP18, USP2, UST, UTS2R, VASH1, VAV1, VCAM1, VCAN, VEGFA, VEGFC, VENTX, VGLL3, VIM, VIPR2, VLDLR, VMP1, VNN1, VNN2, VSIG4, VWA1, VWCE, VWDE, WARS1, WDR86, WFDC2, WHRN, WIPF1, WNT11, WNT16, WNT2, XAF1, XAGE2, XCL1, XCL2, XKR4, YPEL4, ZAP70, ZBP1, ZC2HC1A, ZC3H12A, ZC3H12D, ZC3HAV1L, ZCCHC24, ZDHHC2, ZEB1, ZEB2, ZFP36, ZFP57, ZG16B, ZNF165, ZNF366, ZNF469, ZNF474, ZNF503, ZNF521, ZNF532, ZNF703, ZNF80, ZNF804A, ZNF831, ZNF878
